Paper: PMC11618586
Gene lists read by software from the paper's tables and supplementary files (Rummagene). Names were converted to human gene symbols, whatever the organism studied; row order is not kept.

Column: 41467_2024_55008_MOESM1_ESM.pdf-12-Gene_Symbol
Genes (27): EIF4EBP1 FYN PLAAT4 RGS9 CMTM3 ZFP36L2 VAMP8 PRAM1 SERPINA1 NPC2 MORC4 TMPRSS5 PLEKHA4 ZNF438 ZFAND3 RHOC TCF3 CASTOR1 TMC8 SCUBE2 WDFY4 NPFF FAM181A LEPROT DNAJC12 MSN SLC44A2

Column: 41467_2024_55008_MOESM1_ESM.pdf-13-Gene_Symbol
Genes (40): CORO2A ENPP5 VWC2 ITPA IDH3B SORL1 RNF8 GGH PITPNA ARL8B MDH1 DPP8 KCTD1 CDH18 TM9SF2 EIF2B2 UGP2 JKAMP PAIP2 GLRX2 ZNF425 USO1 WDR37 UGCG ANAPC7 PSMD14 PIP4P2 PPM1A CCDC184 LDHB RRP12 MTRF1L BDH1 FBXO9 CTXN2 NQO2 ATP5MC3 QPCT GABRA1 RNF111

Column: 41467_2024_55008_MOESM1_ESM.pdf-14-PTGES2
Genes (43): EXTL2 COPA PPP2R2D G3BP2 COQ3 TIGAR KCNS3 VDAC2 CUL3 CLCN4 COX7B KCNC3 KCNC2 STEAP2 TNPO3 NDUFV2 GHITM COX5A ATP5F1A ADAT1 CLTC UFSP2 EPHX4 GYG1 RND2 CCNDBP1 GNB5 CEND1 PTPRM ISCU EXOC8 NABP2 WAC UBXN10 DHRS7 TSLIG1 NAE1 ARL4C SLC25A3 SCRN1 GOT1 ATP5F1B GAD2

Column: 41467_2024_55008_MOESM1_ESM.pdf-15-SLU7
Genes (43): PGD KPNA5 MAP9 CHML AHSA1 BLVRA AKAP12 UCHL5 GAD1 MRPS23 NDUFA8 CAPRIN2 THOC5 NDUFB2 CCDC34 RMND1 TTC9 MYG1 USPL1 CACNG8 COA1 BNIP3 IGBP1 CACNG2 PNMA2 POLR2E MED21 GSK3B MRPL15 SAE1 DPH3 GCHFR ZFYVE9 HSPA12A YIPF5 AMIGO1 ZNF57 DNAJA2 GSTO1 CLASP2 ZNF385D RIMS3 MMADHC

Column: 41467_2024_55008_MOESM1_ESM.pdf-16-ZNF654
Genes (43): CKAP2 TMCC1 RRP15 MKKS PITPNM1 MRPL4 ATP5PO NDUFA9 UQCRH ANO5 SIK2 SSX2IP TIMM10B CAMKK2 ADPRHL1 MAFB CERK TCEAL3 LEPROTL1 KLC2 NAP1L5 KRT222 TCEAL6 KCNA2 TRMU TSPAN5 PAQR3 TGFBRAP1 BCAT1 NOMO1 TAGLN3 AP1S2 ZNF641 PRIM1 AARS1 TRNP1 ACSL3 FH PIP5K1B SCN2B NR1H2 HECA COPS5

Column: 41467_2024_55008_MOESM1_ESM.pdf-17-NXPH2
Genes (42): GLS KIF9 NDUFV1 TTC39B BAG5 AGGF1 PRPF4 PSMD12 TUBE1 TRAP1 SLC25A4 PRDX2 MTO1 CHAC1 ZBTB16 AKT3 INIP WDR7 SESN2 RPS6KB1 MYADML2 CLSTN3 NDUFA12 LIN28B SUPV3L1 CDKL3 SNX21 CYC1 CHCHD7 ENTPD3 BECN1 MOCS3 HAPSTR1 DNM3 RIMKLA SELENOH FGF12 NDUFAB1 H2AZ1 ZNF124 SRPRB SLC25A32

Column: 41467_2024_55008_MOESM1_ESM.pdf-19-DENND6B
Genes (43): MMGT1 TMEM182 G3BP2 DCX ZFAND2A TOMM5 PTS AGAP3 CCT4 CLTA CPSF4 TXNRD3 PBX1 TRUB2 TSPAN17 NCAM1 MBD5 TOMM20 DYNLL1 TM2D2 CDKL3 BECN1 PIGP NDUFA9 NT5DC2 AHNAK2 CTXN2 TMEM260 RABIF PRKAA2 LSAMP NAE1 SERP1 SLC41A2 IRAK4 SCRN1 LDHB NXPH2 CYRIA IGBP1 ARHGEF3 CC2D2B STK17B

Column: 41467_2024_55008_MOESM1_ESM.pdf-20-SV2B
Genes (43): SUV39H1 PSMD7 NCOA7 DRG1 MOCS3 WDR31 CORO1B NABP2 XYLT1 TPM3 FGGY UFSP2 PSMF1 GDPGP1 DHX36 ENOX1 CCDC34 RNF175 SGCB CAPNS1 SH3GLB1 USO1 JKAMP NOP10 AGMAT FBXL2 CIB2 RLIM LPIN2 RFC3 GGH COX11 CLPB CDH13 AKT3 RIMS3 MRPL4 KCNS3 NXPH1 P4HA2 MMP16 GLRX2 POLR2E

Column: 41467_2024_55008_MOESM1_ESM.pdf-21-RAB15_9739
Genes (29): TYK2 DNAJC12 ZFAND3 ACTN1 CMTM3 POLN GRIA3 SERPINA1 MORC4 TCF3 SLC2A5 TMC8 ZNF438 FTCD POLA1 EIF4EBP1 TMEM106A LEPROT TLR3 HLA-DOA FYN NPFF ITIH4 DOCK1 HCLS1 SCRIB LIMK2 EBF4 DENND2A

Column: 41467_2024_55008_MOESM1_ESM.pdf-22-Gene_Symbol
Genes (39): LDHB PIP4P2 SIK2 JKAMP CCT4 ZNF654 RMND1 VDAC2 UFSP2 INPP4A KCTD1 CLCN4 CTXN2 TNPO3 IDH3B ARHGEF3 CDKL3 KRAS MRPL4 RIMS3 AMIGO1 RRP12 NQO2 ZFAND2A TIMM8A GYG1 TMEM260 SCRN1 USO1 NAE1 EIF2B2 MTRF1L IGBP1 CORO2A G3BP2 DCX NXPH2 GGH ANAPC7

Column: 41467_2024_55008_MOESM1_ESM.pdf-23-RNF8
Genes (43): PPM1A WDR37 MOCS3 CCDC34 TERF2 PSMD14 VWC2 CLTC NDUFB2 ATP5PO PAIP2 RNASEL NDUFB9 PTPRM BECN1 NME7 SAE1 ZNF425 COQ10B AKT3 NABP2 MRPL46 GHITM YIPF5 ATP5F1B SLU7 MRPS23 NDUFA9 TM9SF2 PHOSPHO2 GLRX2 NDUFAB1 TXNL1 PSMF1 BDH1 CEP97 GSTO1 RBMX CCDC184 SLC25A3 UBXN10 KCNS3 FAM219B

Column: 41467_2024_55008_MOESM1_ESM.pdf-24-PEX5
Genes (43): ODF2 TOMM5 PBX1 NDUFS4 DRG1 ISCU NDUFV2 TCEAL6 RAD18 PITPNM1 KCNC2 COX5A ATP5MC3 TM2D2 ARL8B GAD2 COA1 NXPH1 ZNF248 TCEAL3 COPA AKAP12 GFPT1 MED21 UQCRH PRKAA2 FBXO9 NFU1 UBL4A TRAPPC1 WDR7 IFIT1 PMS1 AHSA1 ITPA MRPL33 DNAJA2 DHRS7 TAX1BP1 UGCG RND2 TOMM20 CAPRIN2

Column: 41467_2024_55008_MOESM1_ESM.pdf-25-GCHFR
Genes (42): CLTA RNF111 RAB15 COX11 PPARG MDH1 BAG5 DHX36 TIMM44 IARS2 CCNDBP1 PSMD7 PSMD13 ZNF385D POLR2E SUPV3L1 COX7B PITPNA SESN2 STEAP2 RAB39B GON7 HSPA12A AKAP11 SELENOH MMADHC RPL9 CLASP2 CPSF4 PRKAB1 TAGLN3 TMEM126A JOSD1 EXOC8 CEND1 MAP2K6 AKTIP ADPRHL1 WAC MBD5 USPL1 PNMA2

Column: 41467_2024_55008_MOESM1_ESM.pdf-26-NCOA7
Genes (42): TMCC1 ITSN1 ATP5F1A ZFP82 NR1H2 PPP2R3C HINT1 H2AZ1 BUD31 CDC37L1 NDUFA8 VPS33A NDUFV1 ENPP5 ZFYVE9 SORL1 BLVRA TAF11 PSMD2 AQP11 PPP2R2D PAQR3 TM6SF1 RRP15 ZNF76 TRNP1 CRNKL1 CGRRF1 PTGES2 NDUFA12 TLE5 ALG14 HDAC8 ZNF253 GORAB ZNF780A TRAF3 CYC1 BNIP3 NRG1 HECA TTC9

Column: 41467_2024_55008_MOESM2_ESM.pdf-3-Unnamed_0
Genes (9): INPP4A FTCD RMND1 CORO2A ANKS3 SIK2 EIF2B2 HDAC7 CCDC57

Column: 41467_2024_55008_MOESM3_ESM.xlsx-Figure_6-Gene_Symbol
Genes (199): LGALS2 PNMT GYPB NAA10 LIPB PALM2AKAP2 MID1 GNAL FGF2 GCSH SRP72 PRKCD PSEN1 XPNPEP1 HAND2 SSPN HTR2A EDNRB P2RY6 FGF3 NARS1 HMGB1 FRMD7 NT5C PTGS2 AKAP7 PLA2G4A FH CSH1 BCL6 LEP EI24 CKS1B NAT8 PKMYT1 RGR ADGRE1 GNG10 HBE1 NFIA CGGBP1 PRRG2 ZNF185 AMY2B CBX2 SLC7A6 RPL27 IL17A GSTM5 ZNF77 ING1 SLC31A1 HSD3B2 PIEZO1 ALDH3B2 KCNH1 JAG1 CTNND1 CDH9 ROR2 LIG1 PGM1 FZD4 GPR137B PSG2 KCNK5 ARSF ALDH1A3 SLC4A1 TCF15 HBA1 PWP2 LMNA PICK1 DOCK4 VARS1 CARD14 HSPB1 NLRP3 JAK2 PSMC1 PRRX1 NTF3 HR EIF2AK3 PRODH MAGEB1 ACE INPP5B DYNC1I1 PCDH19 AMHR2 MIP FADS3 NYX ENG NPR2 PLD1 SERPINB5 ACTN4 OCRL ARHGEF6 ZNF75D DNM2 MCL1 SOD1 KIF3C FADS2 CD24 MMEL1 DDI2 ESS2 FOXE3 PRKAA2 KMT2D ZNF91 ALX3 TBCA PFDN5 COX7A2 RBMX PDE9A MYH2 ART4 CLCN4 SKIC2 ATP5MC2 CDK13 PTS ALDH3A1 ABCB1 DYNC1H1 PTPRN2 ERCC2 NR5A1 CLK2 ESR1 NQO2 TNFRSF6B CLDN6 VRK1 ITGAE ZNHIT3 TNFRSF9 KTN1 DUSP1 BRF1 ADH1C NFE2L1 ANPEP NR2F2 KRT37 IFNAR2 CD8A SLC23A1 NDUFS3 SURF6 PSG11 LRP6 DOCK3 GSTZ1 NUP58 GPRC5A POLA1 CSN3 IMPA2 KRT31 SYT1 ATP2B2 ADGRG1 MLEC CALM3 SOX12 LITAF BAGE TARBP1 KLK2 F9 RPS15 MFAP2 IL18 UQCRH SLC8A1 CDH8 TACR3 RGS12 NKX2-5 ENTPD3 ELOB CDKN3 CDC25A GTF2E1 LRP2 DHCR24 ENPEP EPHB1 PGD ATXN7 TRAF2
